Source: Rummagene, which extracts columns of genes from supplementary tables. Genes are given as human symbols even where the study used another organism, and not in the table's order.

Genes (9): ATP2B2, ATP2C1, CSN2, GAPDH, LALBA, MKI67, ORAI1, PTHLH, SLC6A4
Column: 41598_2023_Article_49253.nxml--Gene
Caption: obtain RNA from mammary gland, tissue was homogenized using Bullet Bender Bead lysis kit (GREENE**1**)  Primer sequences for quantitative real-time PCRORAI1PTHRPSERTCSN2MKI67LALBAPMCA2GAPDHSPCA1UCB

Paper: PMC10710465
